Paper: PMC9907368
Gene lists read by software from the paper's tables and supplementary files (Rummagene). Names were converted to human gene symbols, whatever the organism studied; row order is not kept.

Column: iovs-64-2-5_s004.xlsx-DNMs_Identified_in_84_IED_Trios-Gene
Caption: that constituted compound heterozygous forms with another mutation from the paternal or maternal origin (**Supplementary Table S4**)  Supplement 4
Genes (34): ABCA4, BEST1, CEP290, CHM, CRX, CRYBA4, CRYBB2, CRYGC, CRYGD, EPHA2, EYS, FBN1, GUCA1A, IMPDH1, KIF11, MAF, MERTK, NDP, NHS, NRL, OPA1, PAX3, PAX6, PCDH15, PRPF31, PRPH2, RB1, RHO, RP1L1, RPGR, RS1, SNRNP200, USH2A, WFS1

Column: iovs-64-2-5_s003.xlsx-All_Identified_Causative_Mutant-Gene
Caption: and 84 were caused by DNMs, and the identified disease-causative variants are shown in **Supplementary Table S3**  Supplement 3
Genes (108): ABCA4, ABCC6, ADAM9, ADAMTSL4, ADGRV1, AHI1, AIPL1, ALMS1, ARL2BP, BBS10, BBS12, BBS2, BBS4, BCOR, BEST1, CAV1, CEP250, CEP290, CERKL, CFAP418, CHM, CNGA1, CNGB1, CNGB3, COL2A1, COL4A5, CPLANE1, CRB1, CRX, CRYAA, CRYBA1, CRYBA2, CRYBA4, CRYBB2, CRYGB, CRYGC, CRYGD, CYP1B1, CYP4V2, DRAM2, EPHA2, EYS, FBN1, FLVCR1, FZD4, GJA3, GJA8, GRM6, GUCA1A, GUCY2D, HOGA1, IFT140, IMPDH1, IMPG2, KIF11, LCA5, LRP5, LTBP2, MAF, MERTK, MIP, MKS1, MYO7A, NDP, NHS, NMNAT1, NR2E3, NRL, OFD1, OPA1, OPA3, PAX3, PAX6, PCARE, PCDH15, PDE6A, PDE6B, PEX1, PITX3, PROM1, PRPF31, PRPF8, PRPH2, RB1, RDH12, RHO, RP1, RP1L1, RP2, RPE65, RPGR, RPGRIP1, RS1, SAG, SLC24A1, SNRNP200, SPATA7, TGFBI, TMEM126A, TSPAN12, TUBGCP6, TULP1, TYR, USH1G, USH2A, WDR19, WFS1, ZNF408
